Paper: PMC9185665
Gene lists read by software from the paper's tables and supplementary files (Rummagene). Names were converted to human gene symbols, whatever the organism studied; row order is not kept.

Column: v1.xml-TABLE_2-Gene
Genes (141): ABCA1, ADAMTS18, AFAP1, AGPAT1, ALCAM, ANGPT1, ANKH, ANKRD55, ANTXR1, APBB2, APP, ARHGEF12, ARHGEF3, ATXN2, BABAM2, BCAS3, BICC1, C14orf39, CACNA1A, CADM1, CADM2, CCDC91, CDH11, CELF2, CFTR, CHAT, CHRDL1, CLIC5, COL11A1, COL4A1, COL8A2, CREB5, CRIPTO3, CRYGS, CTTNBP2, CYP26A1, DDR2, DGKG, DPM2, EEIG1, EFHC2, EMID1, EPDR1, ETS1, EXOC2, EXOC4, EYA2, FAM13A, FBXO32, FERMT2, FLNB, FMNL2, FNDC3B, FOXC1, GABPA, GAS7, GLIS1, GLIS3, GMDS, GPM6B, GPR88, GTF2E2, HLA-G, HMGA2, KBTBD8, KLF5, LHPP, LMO7, LMX1B, LOC101929614, LOXL1, LPP, MAP3K1, MAPT, ME3, MECOM, MEIS2, MXRA5, MYOC, MYOF, NDP, NPC2, NPEPPS, OPTN, PARD3B, PCLO, PCMTD1, PCSK5, PITX2, PKHD1, PLCE1, PLEKHA7, PLEKHS1, PMM2, PNPT1, POMP, POU6F2, PRKAG2, PRKX, PSMG1, PTPN1, PTPRJ, RALGPS1, RBMS3, RERE, RSPO1, SCFD2, SEMA3C, SEMA3E, SEMA6A, SEPTIN7, SH2B3, SIX6, SLC2A12, SLC44A1, SLCO3A1, SMAD6, ST18, STOX2, SV2B, SVEP1, SYNE3, TBK1, TES, TGFBR3, THADA, THRB, THSD7A, TLCD5, TMCO1, TMTC2, TRIB2, TRIOBP, TSC22D2, TTLL5, TXNRD2, VPS13C, WDR36, YAP1, ZNF280D, ZNF638
